Paper: PMC5006843
Gene lists read by software from the paper's tables and supplementary files (Rummagene). Names were converted to human gene symbols, whatever the organism studied; row order is not kept.

Column: BDI-18-410-s003.xlsx-supp_table_3-Gene_symbol
Caption: Click here for additional data file
Genes (69): ADAMTS20, ADGRL3, APLP2, APOC4, ARHGAP25, BIN1, CA10, CACNA1G, CC2D1B, CENPB, CHCHD3, CNFN, COL2A1, CPS1, CREB5, DCBLD2, DCTN1, DNAH17, EFNA2, EXOC2, FGF12, FOXR1, FRK, GABBR1, GET4, GTF2H4, HECTD1, HPCAL4, HSF2, IL1RAPL1, JARID2, JPH3, KIAA1549L, KIF26B, MASP1, MCOLN3, MGLL, MGMT, NEDD9, NKX6-3, NMNAT3, NUDT18, OR2H1, PDPK1, PHF20, PIP4K2A, PIWIL1, PIWIL2, PLK2, PPP1R14A, PPT1, RAB26, RARRES1, RGS20, SIAH3, SLC25A43, SNX29, SOAT1, SORCS2, SPMIP10, STK32C, STX7, SYNGR2, TCF4, TRIM62, TULP4, XPNPEP1, ZC3H13, ZNF282

Column: BDI-18-410-s003.xlsx-supp_table_4-Gene_symbol
Caption: Click here for additional data file
Genes (16): CA10, DCBLD2, FRK, GABBR1, GET4, GTF2H4, IL1RAPL1, MGLL, MGMT, NMNAT3, PDPK1, PIWIL1, PPT1, SPMIP10, TCF4, ZC3H13

Column: BDI-18-410-s003.xlsx-supp_table_7-Gene_Symbol
Caption: Click here for additional data file
Genes (6): DSN1, FOXR1, FRK, MSX1, PIWIL2, SIAH3
